Paper: PMC3428835
Source: Rummagene, which extracts columns of genes from supplementary tables. Genes are given as human symbols even where the study used another organism, and not in the table's order.

Column: v1.xml-TABLE_II-Region
Genes (8): AVP BMP2 FOXD4 JAG1 MKKS PROKR2 RASSF2 VLDLR
